Paper: PMC11479952
Gene lists read by software from the paper's tables and supplementary files (Rummagene). Names were converted to human gene symbols, whatever the organism studied; row order is not kept.

Column: fgene-15-1409754.nxml-TABLE_2-Gene
Genes (8): UNC93B1 RAG1 BLK DOCK8 LRBA LONP1 CLEC16A TCF3

Column: Table1.DOCX-0-BLK
Genes (5): CR2 MLH1 PMS2 ZBTB24 TNFAIP3

Column: Table1.DOCX-0-BLNK
Genes (5): PRKCD MS4A1 TNFRSF13B IKZF1 CTLA4

Column: Table1.DOCX-0-BTK
Genes (5): IL12RB2 CXCR4 RAC2 TNFRSF13C MSH2

Column: Table1.DOCX-0-CD20
Genes (5): TNFSF12 NFKB1 IL21R RAG1 DCLRE1C

Column: Table1.DOCX-0-CD27
Genes (5): IRF2BP2 RFXANK ORC4 TNFSF12 DOCK8

Column: Table1.DOCX-0-CD70
Genes (5): PIK3CD KMT2D UNC93B1 FCGR2A STAT3

Column: Table1.DOCX-0-CD81
Genes (5): VAV1 LONP1 FOXP3 PIK3R1 TCF3

Column: Table1.DOCX-0-CLEC16A
Genes (5): PLCG2 XIAP TINF2 ICOS LRBA
